Paper: PMC11810980
Gene lists read by software from the paper's tables and supplementary files (Rummagene). Names were converted to human gene symbols, whatever the organism studied; row order is not kept.

Column: fbinf-05-1495052.nxml-TABLE_1-Genes
Genes (7): AURKA, BIRC5, CDK1, EZH2, FOXM1, KLF4, UBE2C
